Paper: PMC8812403
Source: Rummagene, which extracts columns of genes from supplementary tables. Genes are given as human symbols even where the study used another organism, and not in the table's order.

Column: fimmu-12-792901.nxml--Unnamed_0; fimmu-12-792901.nxml--Unnamed_5
Caption: TLRs, and the evaluation protocol is described in Method. Specific scores are shown in **Table 3**  Evaluation the closeness of gene-to-gene functional relationships between TLRs and the other genesGeneBCL6TIGITIκBαNR4A1FOXP3CCL5CD28GATA3T-betTCRCD40LCD83PD-L2LAG3TNFCD3P50CD40CTLA4PD-L1P65PD-1RORCTIM3
Genes (19): PDCD1LG2, CD40, CD274, CD83, ARHGEF7, GATA3, TNF, CD40LG, LAG3, TBX21, BCL6, TIGIT, NR4A1, FOXP3, RORC, CD28, CCL5, HAVCR2, CTLA4

Column: Table_3.xlsx-Sheet1-MyList
Caption: The function of the selected genes according to UniProt was summarized in **Supplementary Table 3**  Click here for additional data file
Genes (23): TIGIT, CTLA4, NR4A1, RORC, TLR6, CD40LG, CCL5, TLR1, TLR2, FOXP3, BCL6, CD83, CD40, TLR8, CD274, LAG3, HAVCR2, TLR4, TNF, CD28, TBX21, PDCD1LG2, GATA3

Column: Table_3.xlsx-Sheet1-Gene_Symbol
Caption: The function of the selected genes according to UniProt was summarized in **Supplementary Table 3**  Click here for additional data file
Genes (29): CD40, CD274, NFKBIA, TNF, HAVCR2, CCL5, CD247, TLR8, TLR2, RORC, CD40LG, NR4A1, NFKB1, FOXP3, PDCD1, LAG3, TRA, RELA, CD28, TLR4, TIGIT, CD83, GATA3, PDCD1LG2, TLR1, TBX21, TLR6, BCL6, CTLA4

Column: Table_9.xlsx-Sheet1-Gene
Caption: the miRNA (rather than miRNA family) that might regulate two or more genes ( **Supplementary Table 9**)  Click here for additional data file
Genes (12): TLR4, HAVCR2, TLR2, TLR8, BCL6, NR4A1, NFKBIA, PDCD1, TLR1, CD40, TIGIT, TLR6
